Source: Rummagene, which extracts columns of genes from supplementary tables. Genes are given as human symbols even where the study used another organism, and not in the table's order.

Genes (26): RGS7, PLSCR4, CRACD, KIF21A, TMEM132D, GRM8, KHSRP, GRIK3, PTEN, DIP2C, TP53, ZDBF2, CDYL, SATB2, ELAVL2, RUNX1T1, ADCY1, RIMS2, RASSF8, CNTNAP2, FPR1, COL22A1, BCLAF1, COL4A2, RB1, LYRM9
Column: CAM4-12-1035-s008.xlsx-Supplementary_table_6-Supplementary_table_6_Comparison_of_significantly_mutated_genes_in_different_studies
Caption: patients of three comprehensive genomic studies 27 , 28 , 29 (Figure S4b,c; Table **S6**)  Table S6  Click here for additional data file

Genes (34): SERPINA4, ATP8B4, ADAMTS20, RB1, COL11A1, MYH6, PCDH15, PDE6H, SLCO1C1, GFRAL, ST18, TBX10, FCRL3, BRINP3, HOXA5, LRRC4B, ZNF804A, F13B, ZNF729, STOML3, USH2A, TP53, IL1RAPL1, HCN1, MAGEC1, MMP16, NCAM2, KRTAP4-8, PKHD1, NTM, LRRC7, ZFHX4, CCT8L2, DNM3
Column: CAM4-12-1035-s001.xlsx-Supplementary_table_5-Supplementary_table_5_Comparison_of_signaficantly_mutated_genes_q_0_05_between_neo-adjuvant_chemotherapy_and_chemotherapy_naïve_group
Caption: < 0.05 with MutSigCV method in NAC and CTN groups, respectively (Figure 1A; Table **S5**)  Table S5  Click here for additional data file

Paper: PMC9883427
